Paper: PMC8261932
Source: Rummagene, which extracts columns of genes from supplementary tables. Genes are given as human symbols even where the study used another organism, and not in the table's order.

Column: 12862_2021_1869_MOESM4_ESM.docx-3-HOMER_de_novo_results_1
Caption: balance and improve the confidence level. The positive samples were divided into 2902 and 126**4**  Additional file 4. Supplementary Tables
Genes (11): ZBTB6 RHOXF1 YY2 EBF3 STAT6 TFE3 ZNF8 MEIS1 RBPJ TEAD3 GLIS3
